Paper: PMC8321899
Gene lists read by software from the paper's tables and supplementary files (Rummagene). Names were converted to human gene symbols, whatever the organism studied; row order is not kept.

Column: 41388_2021_1864_MOESM9_ESM.xls-Sheet1-Supplementary_Table_4_The_shRNA_and_PCR_primer_oligonucleotides_sequences_in_our_research
Caption: and PCR primer oligonucleotide sequences used in our research are shown in Supplementary Table **4**  Supplementary table 4
Genes (10): EGR1 ETS1 JUN NFATC3 NSFL1C POU2F1 POU2F3 POU3F1 SOX9 TFAP4
